Gene lists read by software from the paper's tables and supplementary files (Rummagene). Names were converted to human gene symbols, whatever the organism studied; row order is not kept.

Genes (48): SYT16, KSR2, MDGA1, STX1B, GFOD1, PLEKHG4B, PDK1, KCNN3, KCNK3, GOLGA7B, KCTD16, SRCIN1, GNAO1, SHISAL1, GNB1L, TNR, WNT9A, SNPH, TMEM184A, SLIT3, MAP3K13, KIF1A, TNS1, SEPTIN3, LMCD1, TMED3, SBK1, SOX11, CD34, BMF, ONECUT2, ATP11A, OPRD1, EPHB2, NECTIN1, ZC3H12D, ADARB2, KIAA0513, MAP3K9, SLC7A5, RAB11FIP4, LIF, SYT12, FOSL2, GREM1, POFUT2, ADM2, CACNA1I
Column: 12885_2021_8992_MOESM4_ESM.xlsx-supplement_4-MDGA1
Caption: Additional file 4: Supplementary Table 1. lncRNA and mRNA ceRNA network list top

Paper: PMC8796579
